Paper: PMC4084786
Gene lists read by software from the paper's tables and supplementary files (Rummagene). Names were converted to human gene symbols, whatever the organism studied; row order is not kept.

Column: v1.xml-Table_1-HGNC_gene_symbols
Genes (6): SLC12A1, SLC12A3, KCNJ1, CLCNKB, CLCNKA, BSND

Column: v1.xml-Table_2-Gene
Genes (17): SCNN1G, REN, WNK1, GNB3, KNG1, ACE, NEDD4L, ADRB2, YEATS4, SLC12A3, AGT, AGTR1, GRK5, ADD1, NOS3, ADRB3, NT5C2

Column: v1.xml-Table_3-Gene
Genes (6): ACE, NOS3, ADD1, CYP11B2, SCNN1G, SLC12A3
